Paper: PMC11016914
Gene lists read by software from the paper's tables and supplementary files (Rummagene). Names were converted to human gene symbols, whatever the organism studied; row order is not kept.

Column: mmc1.pdf-1-MYT1L
Genes (11): DCC, DCT, GALNTL6, LINGO2, OPCML, PMEL, SGCZ, SYN3, TRPM1, TYR, TYRP1

Column: mmc1.pdf-42-LRP6
Genes (7): ARHGAP24, CRTAP, GOLGA2, ITGA11, NEFL, PRPH, ZIC5
